Paper: PMC7046790
Source: Rummagene, which extracts columns of genes from supplementary tables. Genes are given as human symbols even where the study used another organism, and not in the table's order.

Column: 41598_2020_59660_MOESM16_ESM.xlsx-Sheet1-Supplementary_Table_S8B_High_abundance_circs_detected_in_cSCC
Caption: S8B
Genes (139): AFF1, AFF4, ANKRD12, ANKRD17, ARAP2, ASAP1, ASH1L, ASXL1, ATF7IP, ATXN7, BACH1, BARD1, BBX, BCL11B, BPTF, BRD10, CAMSAP1, CAMSAP2, CCDC66, CD44, CDK11B, CDYL, CDYL2, CEP192, CLIP1, CORO1C, CREBBP, CSNK1G3, CTBP1, DDX17, DEK, DOCK1, DOP1B, ECPAS, EPHB4, EPSTI1, ERBIN, ERC1, ESYT2, EXOC6B, FAM13B, FAM53B, FARSA, FAT1, FBXW7, FCHO2, FGD6, FNDC3B, FOXO1, GCN1, GLIS3, GOLGA1, GON4L, HIPK2, HIPK3, HNRNPM, HOMER1, HP1BP3, IFNGR2, ITPKC, KDM4B, KIFAP3, LDLRAD3, LMTK2, LPAR1, LPAR3, MAN1A2, MAP3K1, MAPKAP1, MED13L, METTL3, MGA, MINDY3, MITD1, MORC3, MTCL1, MTHFD2L, N4BP2L2, NCOA2, NDUFA10, NFATC3, NUP54, PARD3, PCMTD1, PHC3, PHKB, PICALM, PLEKHM3, PNN, POLR2A, PPFIA1, PRKD3, PTK2, PUM1, RAB3IP, RARS1, RBM23, RBM33, RCAN3, RELL1, RHOBTB3, RNF13, RSRC1, SAFB2, SCLT1, SDF4, SETBP1, SFMBT2, SLC45A4, SLC8A1, SLTM, SMARCA5, SNX13, SP100, SPECC1, SRSF4, STK3, STX6, TET2, TMEM165, TNFRSF21, TNPO3, TULP4, UBAP2, USP25, VAPB, VMP1, VPS13C, VPS16, WDR7, XPO1, ZBTB20, ZBTB44, ZFY, ZKSCAN1, ZMYM4, ZNF394, ZNF609, ZRANB1

Column: 41598_2020_59660_MOESM17_ESM.xlsx-Sheet1-Supplementary_Table_S8C_Differentially_expressed_circRNAs_in_cSCC
Caption: S8C
Genes (51): ACVR2A, AFF2, APLF, ARHGAP10, AXL, BMPR2, CD44, CORO1C, DBP, DEK, DNAI4, EBF1, EPSTI1, ERBIN, EXOC6B, FAM120A, FAM228B, FGFR2, IFFO2, KMT2E, KRT1, LIFR, MARK4, MBOAT2, NIPBL, PARD3, PHC3, POF1B, PTPN13, REPS1, RHOBTB3, RMDN3, SENP6, SLC12A2, SNX27, SPPL3, SWT1, TASOR2, TNFRSF19, TNFRSF21, TRIM35, TUT4, UBAP2, UBE2K, UBE3A, VPS13C, VPS16, ZC3H6, ZMYM4, ZNF644, ZNF800

Column: 41598_2020_59660_MOESM9_ESM.xlsx-Sheet1-Supplementary_Table_S4B_TFs_differentially_expressed_in_cSCC
Caption: S4B
Genes (105): AHR, AR, ATF3, BACH2, BATF, BCL3, BCL6, CIC, CITED2, DBP, DLX3, E2F3, E2F4, E2F7, EGFR, EGR3, ELF3, ELF4, ELK1, ELK3, EPAS1, ERG, ETS2, ETV3, FLI1, FOS, FOSB, FOXF2, FOXM1, FOXP2, FOXP3, GATA3, GFI1, GLIS3, GRHL2, HAND2, HEY2, HHEX, HIC1, HIF1A, HMGA2, HOXA10, HOXA3, HOXD10, HSF2, HSF4, IRF1, IRF4, IRF7, IRF8, KLF4, KLF5, KLF7, KLF8, LITAF, LRRFIP1, LYL1, MEF2A, MEIS1, MITF, MTF1, MYC, NFAT5, NFIA, NFIB, NFIX, PAX3, PAX5, PBX1, RARG, RELA, RELB, RFX2, RFX3, RFX5, RUNX1, RUNX2, RUNX3, RXRA, SALL4, SIM2, SMAD3, SMAD5, SOX10, SOX4, SOX5, SOX6, SOX7, SOX9, SPI1, SRF, STAT1, STAT2, STAT3, STAT4, STOX1, TAF7L, TBX2, TBX5, TCF7, USF1, XBP1, ZBTB46, ZNF281, ZNF750

Column: 41598_2020_59660_MOESM15_ESM.xlsx-Sheet1-Supplementary_Table_S8A_High_abundance_circs_detected_in_healthy_skin
Caption: S8A
Genes (201): ACSL3, ACVR2A, AFF1, AFF2, AFF4, ANKRD12, ANKRD17, APLF, ARAP2, ARHGAP10, ASAP1, ASH1L, ASXL1, ATXN7, AXL, BACE2, BAZ1A, BBX, BCL11B, BMPR2, BPTF, BRD10, CAMSAP1, CAMSAP2, CCDC66, CCDC7, CCDC9, CD44, CDK11B, CDK13, CDK8, CDYL, CEP192, CEP70, CLIP1, COBLL1, CORO1C, CSNK1G3, DBP, DDX17, DEK, DMKN, DNAI4, DNAJB12, DOCK1, DOP1B, EBF1, ECPAS, ELK4, EMILIN2, ERBIN, ESYT2, EXOC6B, FAM114A2, FAM120A, FAM13B, FAM228B, FAM53B, FARSA, FAT1, FBXW4, FBXW7, FCHO2, FGD4, FGD6, FGFR2, FKBP3, FNDC3B, FOXK2, FUNDC1, GCN1, GIGYF2, GON4L, GPBP1L1, GRHPR, GSE1, HIPK3, HNRNPM, HOMER1, HP1BP3, HYCC1, IFFO2, IFNGR2, IL20RB, ITPKC, KDM4B, KIFAP3, KMT2E, KRT1, LDLRAD3, LIFR, LMTK2, LPAR1, MAN1A2, MAP3K1, MARK4, MBOAT2, MED13L, METRNL, METTL3, MGA, MORC3, MYOF, N4BP2L2, NCOA2, NFAT5, NFATC3, NFIX, NIPBL, NRIP1, PARD3, PCMTD1, PHC3, PHKB, PICALM, PLEKHM3, PLIN4, PNN, POF1B, PRDM5, PRKD3, PSD3, PSMA7, PTK2, PTPN13, QSER1, RAB3IP, RANBP9, RAPGEF5, RARS1, RBM23, RCAN3, RELL1, REPS1, RHOBTB3, RICTOR, RIPK1, RMDN3, RNF13, RSRC1, SAMD4A, SCLT1, SCMH1, SDF4, SEMA3C, SENP6, SETBP1, SETD3, SIPA1L3, SLAIN2, SLC12A2, SLC45A4, SLC8A1, SLK, SLTM, SMARCA5, SMG1, SNX27, SOS2, SP3, SPECC1, SPPL3, SRCAP, SWT1, SYNE2, TASOR2, TET2, TIMMDC1, TMEM138, TMEM165, TNFRSF19, TNPO3, TRIM35, TULP4, TUT4, UBAC2, UBAP2, UBE2K, UBE3A, UBXN7, USP25, UTRN, VAPB, VMP1, VPS13C, VPS16, WDR7, XPO1, YPEL2, ZBTB20, ZBTB44, ZC3H6, ZKSCAN1, ZMYM4, ZNF362, ZNF394, ZNF609, ZNF644, ZNF800, ZRANB1, ZSWIM6

Column: 41598_2020_59660_MOESM8_ESM.xlsx-Sheet1-Supplementary_table_S4A_MetaCore_TF_enrichment
Caption: S4A
Genes (59): AHR, BATF, BMAL1, CDX2, CREB1, CTCF, E2F1, E2F4, EGR1, EHF, ESR2, ESRRB, ETS1, FOXM1, FOXO1, FOXO3, FOXP2, FOXP3, GLIS3, HIF1A, HOXA2, HSF1, IRF1, IRF4, IRF8, JUN, KLF4, LHX2, MEIS1, MYC, NANOG, NKX2-1, NR3C1, PPARG, RUNX2, RUNX3, RXRA, SMAD3, SOX2, SOX9, SP1, SP3, SPI1, SRF, STAT1, STAT3, STAT5A, STAT6, TAL1, TBX21, TFCP2L1, TWIST1, VDR, WT1, YY1, ZEB1, ZFX, ZNF143, ZNF263
